Paper: PMC8766188
Source: Rummagene, which extracts columns of genes from supplementary tables. Genes are given as human symbols even where the study used another organism, and not in the table's order.

Column: 4685288.f1.docx-1-Cytokine
Caption: Supplemental Table 1: analysis of serum cytokines based on sex of NE. Supplemental Table 2: analysis of serum cytokines in younger (≤40 years old) and older (>40 years old) NE. Supplemental Table 3: analysis of serum cytokines in younger (≤40 years old) and older (>40 years old) NE male. Supplemental Table 4: analysis of serum cytokines younger (≤40 years old) and older (>40 years old) NE female  Click here for additional data file
Genes (26): CCL11, CCL2, CCL27, CCL3, CCL4, CCL5, CCL7, CXCL1, CXCL10, CXCL12, CXCL9, HGF, IL10, IL13, IL15, IL17A, IL18, IL3, IL5, IL7, IL9, KITLG, LIF, MIF, TNFSF10, VEGFA

Column: 4685288.f1.docx-3-Cytokine
Genes (25): CCL11, CCL2, CCL27, CCL3, CCL4, CCL5, CCL7, CXCL1, CXCL10, CXCL9, HGF, IL10, IL13, IL15, IL17A, IL18, IL2, IL3, IL4, IL5, IL6, IL7, IL9, LIF, TNFSF10

Column: BMRI2022-4685288.nxml--Unnamed_0
Caption: mean values of cytokine and receptor levels detected in the sera are given in **Table 3**  Mean values (±S.E.M.) for all cytokines and receptors and the arithmetic difference between the mean values of patients and control subjects, in order of the magnitude of the changeIL-1αCCL27CXCL12CXCL1CCL7IL-8IL-16TNFβSCFIFN-α2TRAILIL-3IFN-γIL-18IL- 12p40MIFLIFM-CSFG-CSFHGFIL-1 raIL-2raSCGF - bCCL11CCL2IL-7IL-5GM-CSFIL-15IL-12(p70)TNF-αVEGFβ-NGFIL-6CXCL9FGF bIL-2IL-10IL-4IL-17IL-1βIL-9IL-13CCL3CCL5PDGF-bbCXCL10CCL4
Genes (31): CCL11, CCL2, CCL27, CCL3, CCL4, CCL5, CCL7, CXCL1, CXCL10, CXCL12, CXCL9, HGF, IL10, IL13, IL15, IL17A, IL18, IL1B, IL2, IL3, IL4, IL5, IL6, IL7, IL9, KITLG, LIF, MIF, TNF, TNFSF10, VEGFA
